Paper: PMC12443929
Gene lists read by software from the paper's tables and supplementary files (Rummagene). Names were converted to human gene symbols, whatever the organism studied; row order is not kept.

Column: 43440_2025_765_MOESM1_ESM.docx-2-Gene_names
Genes (9): MYL2, PHB1, HSPB1, DDX39A, CLUH, DHRS11, DRAP1, MATN1, RPL30
